Source: Rummagene, which extracts columns of genes from supplementary tables. Genes are given as human symbols even where the study used another organism, and not in the table's order.

Genes (9): FABP6 HMOX1 ITGAL NDRG1 SAA2 SLPI SOCS3 THRA XCR1
Column: 12864_2023_9496_MOESM7_ESM.pdf-2-MC1R
Caption: response, immune system process, defense response, inflammatory response and cytokine activity (Fig. 4, Table **S3**)  Table S2. Model information about the IRGPI

Genes (9): CRABP1 CSRP1 ESM1 FGF1 IL17RB IL20 OPRL1 OSMR RORC
Column: 12864_2023_9496_MOESM7_ESM.pdf-2-PROC
Caption: response, immune system process, defense response, inflammatory response and cytokine activity (Fig. 4, Table **S3**)  Table S2. Model information about the IRGPI

Genes (6): CHGB FABP6 IL13RA2 IL20 RORC SAA2
Column: 12864_2023_9496_MOESM8_ESM.pdf-0-Genes
Caption: gene expression in public databases, as well as high-frequency repeat among gene pairs (Table **S4**)  Table. S4. The expression levels of six genes in training and validation dataset

Paper: PMC10332031
